Paper: PMC6691693
Gene lists read by software from the paper's tables and supplementary files (Rummagene). Names were converted to human gene symbols, whatever the organism studied; row order is not kept.

Column: jcav10p4368.nxml--Gene_symbol
Caption: Table **1**  Differnetial expressed genes associated with cell cycleCDC6SFNE2F1CDC25AMCM6MCM4STAG1TGFB1MCM3MCM5MCM7CDC20SMC1A
Genes (13): CDC20 CDC25A CDC6 E2F1 MCM3 MCM4 MCM5 MCM6 MCM7 SFN SMC1A STAG1 TGFB1
